Gene lists read by software from the paper's tables and supplementary files (Rummagene). Names were converted to human gene symbols, whatever the organism studied; row order is not kept.

Genes (9): PTEN ERBB4 MET RAF1 PIK3CA BRAF EGFR BRCA2 ALK
Column: ott-9-6915.nxml--Gene
Caption: 56 genes profiled – BRCA2, ERBB4, ALK, MET, BRAF, RAF1, PTEN, EGFR, and PIK3CA (**Table 3**)  Results of targeted DNA sequencing of 5 patients with available DNABRCA2ERBB4ALKMETBRAFRAF1PTENEGFRPIK3CA

Paper: PMC5108598
